Paper: PMC6691276
Gene lists read by software from the paper's tables and supplementary files (Rummagene). Names were converted to human gene symbols, whatever the organism studied; row order is not kept.

Column: mmr-20-03-2199.nxml--Gene_name
Caption: 246 were upregulated. In total, 20 DEGs with the lowest P-value are presented in **Table I**  Top 20 DEGs between SCLC tissues compared with normal lung tissuesFABP6IL17RBACAA2CDKN2AMARCKSL1TMSB15GSTA1CYP4B1TSPAN8CES1PDLIM4CYP2J2HDAC2ID4SOX4MCM6TOP2ATYMSMESTUCHL1
Genes (20): ACAA2 CDKN2A CES1 CYP2J2 CYP4B1 FABP6 GSTA1 HDAC2 ID4 IL17RB MARCKSL1 MCM6 MEST PDLIM4 SOX4 TMSB15A TOP2A TSPAN8 TYMS UCHL1
